Source: Rummagene, which extracts columns of genes from supplementary tables. Genes are given as human symbols even where the study used another organism, and not in the table's order.

Genes (2105): TLCD3A GLYR1 CLDN23 NRIP3 TMPO CMAS GRAMD2B CLGN ATP9B DOCK10 PIK3R4 MCC ST8SIA5 FOXI2 RNF138 NKD1 KCNJ12 RSF1 TRIM14 PTGIS PDLIM3 RAPGEF3 PAPSS2 POFUT3 BTBD3 AMACR ABCB6 THOC7 KCNS2 H1-0 VWA5B2 RBM4 FKBP4 FIGN ADCYAP1R1 GTPBP1 YAF2 IRAK2 TYMP AFTPH UBR2 TESK1 PTGER1 CAST PTPMT1 RABGAP1L RNF216 ADCY9 NPHS2 NUP160 ADCY8 NOC2L XYLT2 SLC26A5 NAXD STAM2 G3BP2 XPO5 ADAMTS14 DOT1L GXYLT1 ZDHHC14 KDELR2 SNX5 BCAS4 INPP5F PLEK2 KCTD20 CADPS2 PLEKHH3 WDR48 RAB11B UBN1 CMYA5 GALNTL6 SPRY4 GGT7 CASTOR2 AK5 RNF150 HELLS MRTFB ACBD3 DEF8 SFXN5 PLCH2 DYDC1 PLK3 CCDC88C ARFRP1 RRP9 SIK2 MCOLN3 GPR26 EPB41L4A SPDYA DLL1 SH3PXD2A ORAI1 PKD2 SLC37A2 MGAT5B RCAN1 SHC3 ZNF512B CDC25A CDKN1B ZNF319 ADA FGF4 NCOA2 ZNF800 PLCB3 PRKCQ SH2D4A KLF16 DOP1B GPR176 GABRA5 ECI2 TAF6 PALS1 IPO7 SNX18 SETBP1 HOXC6 ITGB8 E2F4 E2F1 PWWP2A DFFB PSME1 CD2BP2 GDA CHST8 CHD4 TTC4 CMTR1 GBX2 RAB27B SLC35C1 MTSS1 ADCY1 MXD1 TOX2 HYI RIOK1 KLHL21 REC8 HTRA1 GNA14 KCTD14 RALA UCN AHCYL1 NRBF2 PLAC9 PLEKHA3 POC1B LRRC8D NDUFC1 SRGAP1 TP53INP1 SNX11 KIF3A MAPK1 JRKL IGHMBP2 SLC36A4 IKBKB KRTCAP3 PRKCB ARHGAP22 FOXL1 PPP1R3B TK2 LRRFIP1 VAMP5 PRDM14 PSMA2 NPR3 SRM ACO1 ALDH3B1 UBN2 DPYD INSRR PTPRU WARS1 IHH WDR41 TLX2 KCNF1 UPP1 QSOX2 IQGAP3 ELOVL6 TM7SF3 PEX6 BARD1 EFEMP2 NAE1 KIF21A ABCB4 PFN4 CLCN7 ST6GALNAC2 SLC18A3 POPDC3 ATP13A2 DLGAP3 ZYX DAPK2 RHOBTB3 CAMK2G ENTPD7 ARL13B ACTR6 LGALS3BP SLC44A2 UPK3A TBC1D24 ZBTB37 EIF4ENIF1 MAP6 ST8SIA6 PTPN5 MAP3K10 PWP2 KCNB2 MIXL1 ISCA2 LRRK2 WNT7A CAMSAP2 PREP WNT7B GPATCH8 TMEM115 MARK2 GSDME NDST2 KCNK9 ALOX12 MECOM MLF2 PDSS1 PPP2R5A FLOT1 TBXAS1 ADCK5 SLC16A9 PER1 SLC18A2 PARP1 NTN3 TYRO3 DNMT3A ARID3A ZNF780A CNP CAMK1 SLC25A12 LIMS2 ALDH3A2 MDFI SEH1L CIB2 QTMAN MARCHF5 RWDD2A WNT10A XRN2 BOC MIB1 ZNF567 ZNF212 PKMYT1 PVR FEM1B SOX13 NLE1 SIM1 TRIM7 ZCCHC14 BMAL2 SMAD6 ZBP1 RGS11 ATP8A1 B4GALNT2 EPHB6 CNOT12 EXT1 LARGE2 ATAD2B SRF PAIP1 DGKH RALGDS USP3 GSAP FOSL2 PLA2G15 BRWD1 CEP112 AIG1 ADAMTS10 RANGAP1 ZMYND11 OGDHL ANKRD33B SERPINE2 ZNF408 RGS22 SFMBT1 CAPN15 CBX6 LOXL4 SLC9B2 TMEM79 GSTP1 NKAIN4 PITPNC1 NAA25 NELFB PLXNA4 VAV2 NPTX2 RDH10 EZH2 VAX1 NCAN MTPAP OPN3 PTPRN RETSAT GUSB NFKBIZ CAMKK2 RSPH3 DDN GJC1 STAT5A VSX2 PTPRA CREBBP ATMIN ARHGAP21 ADGRL1 POU2F3 DACT1 KCTD12 SP3 OSMR NPR1 RBL1 INTS5 ITGAV OTUD4 TPCN1 L3MBTL4 SNCB CYS1 SREBF1 PTGER4 HNRNPM SLC38A3 SQOR SLC2A13 SPAG6 ITGB3 PLXNC1 IRX3 SAFB2 KDM1A TMTC2 DMGDH NTAQ1 SIVA1 SEMA6D SUSD4 GDNF LRFN4 MRPS17 TXNL4A PPP1CA CCNA2 ADPRH MAPK7 COL2A1 B4GALNT1 GAS2L2 FOXA2 PRKG1 CMPK2 ANKRD53 FOXO3 CCNF KHNYN CALY COCH ZNF823 CERS2 VAMP4 GALNT9 RAPGEF4 GMDS CACNA1E LRRC42 BTBD7 PNPO GAPDHS C2CD4A BAG5 CHGA SLC25A34 LY6H GPI BMPR1A MSH6 PRKCSH DLX2 SLC4A11 TBX15 PTPRM GEN1 SCLY DNAJB5 MTRF1L MBOAT2 BAIAP2 EGR2 UBE2J2 SNX30 SOX5 ODC1 KCND3 FSCN1 HMGXB3 PLCD3 PIN1 RAB3GAP2 JPH2 RFX1 CHID1 RNPEP SGMS1 RELA BMPER ITGA6 WNT4 ABCC4 CMTM3 ESAM COL6A6 DOCK5 COG5 ZNF20 SNX16 MAP3K9 MTAP AMIGO1 VPS54 DOCK4 HPDL SOD1 PAX1 ATP5F1D ADRM1 SRD5A3 NSG1 SNCAIP CTTNBP2NL C2CD2L WBP4 ATP1A1 PLEKHG5 FZD10 VRK2 GRK7 TAF1D ASB3 FBXL19 RRAS LAMA1 DYRK2 NIPSNAP2 CSF3R ITGA3 TMEM37 TBX6 BMP7 CTXN1 FOXM1 MYSM1 AKAP8 SLC35F1 MAST3 CRHR2 SUCLG2 WDR6 FICD SURF1 IGSF11 IGFBP3 ARL4C ATP10A GYG1 CPLX2 EPB41L5 BUB3 JADE1 ADNP PPP2R5C FBXW11 RABAC1 DPYSL3 SLC16A14 CHN2 ACP5 KLF4 CBX7 SHPRH PRKCE NRXN2 ZNF655 CLCN6 ZIC1 SNAPC4 ECHDC3 NR2E3 RECK SYNE2 BRPF1 ARRDC2 ZNF569 ARHGEF28 SLC12A8 TRAF4 PLAU FBXL6 FREM2 POMC REPIN1 ELL BCL2L10 CDX1 DYRK3 NFX1 MTHFD1L NEURL1B MTMR2 AGO1 TAX1BP3 KLHL29 DYNC1LI2 GALNT11 GLT8D1 CDIPT WDR20 IDH3A POMT2 RALB PLEKHN1 DUSP5 SIGLEC11 TET2 HACL2 SLC6A20 HOMEZ UBE3C CD151 COL9A1 CACNB2 SOX18 GADD45A GGA3 NAGS CDH6 HYAL2 OGFR FGD4 PRRX2 ACTR2 KDM3A ACP4 CIAO1 SLC35F3 FPGS CPSF4 DUSP1 POLR2L MSC IHO1 TRIM47 ST8SIA1 KCTD17 KANK1 AVPI1 SMYD5 ACOT12 ATP2C2 NFATC1 ZNF335 OCLN TMCC2 YBX1 NTN1 ZDHHC8 EIF6 TBC1D2 SYMPK ELMOD1 ECD MAP3K14 DUSP10 PDGFA CLDND1 FKBP10 TMCC1 PCGF2 JMY PRSS41 LAD1 PTHLH TMEM117 HIP1 MRPL23 PLD2 XPO7 GPR161 RUNDC3B MTMR7 COIL NSUN7 OGFRL1 F3 RSPRY1 PPP2R5D IGDCC3 SLCO2A1 NUDCD3 AGAP1 SLC26A1 ZNF141 CATSPER2 MRPS22 DNER SETD4 UACA SENP7 ETNPPL KAT5 NOTCH2 SERTAD1 SRPK1 TCEA2 ZMYM2 SYNC RCN1 SART3 INTS10 RASA2 ITFG1 TSC1 ASCC2 GATA2 STK25 FASTK SMTNL2 PRRG4 PLBD1 FOXP1 ABR TRIM65 VDAC3 RRAGC MTARC1 TXN ZNF619 KPNB1 UAP1L1 PDLIM1 SMC4 STX16 SNRNP48 PDP2 COPG2 POPDC1 HSPD1 LHX9 RNF180 STRN3 ZNF160 MKI67 UTRN LMX1A LETM1 CAMKK1 SORCS1 MYCBPAP ASAP1 INHBB ENPP1 OAZ1 PLAGL1 TEKT1 TUB NAGLU CLPP FLVCR1 SPTB TBC1D16 SMAD7 FAS LRFN2 FBXO42 MAT2B KCNN2 MARCHF7 FOXP4 BSG NACC2 SRD5A1 HRAS SCRT2 DSCC1 ZIK1 CACNA1G INO80D BEND4 ITGB5 HNRNPU ZNF570 PCBP4 FNDC3B POLE DAPK1 USP44 STK38L COL4A3 CABP2 IRX5 NEIL1 MIB2 SPAG5 CHST14 SNX7 ABCB10 CSNK1A1 PRC1 ARPC3 ADPRS NLRP5 WNT2B RB1 USP37 CASP3 DNAH11 SRMS SLC15A1 PCID2 CRAT DNAJB2 SUSD1 CMTM7 SLC23A1 STX11 CDKN2D NAAA POLH ARL6IP6 ZSCAN32 TPGS2 TRIM58 KMT5A KCTD3 SLC43A2 CORO7 PRICKLE1 E2F8 PIP4K2B KIF2A ZNF662 RCE1 FNDC1 ARSJ KCNIP3 REV3L ARHGAP29 SCRN2 KCNG3 GJD2 NFE2L2 TES RARG VDAC1 EPPK1 MALT1 ABHD12B ATP8A2 KLF12 RAB37 UGDH USP1 GOLGA4 RMND5A MAN1B1 JRK BOK SLC25A23 SH3RF3 MMP15 SRP68 MBD4 GLDC KCTD21 GMPR2 MTMR10 CTSD VWCE ASCL4 BCAP29 SIM2 CCND3 NDST3 PDE8A ACVRL1 APBB2 GREB1L SLC27A2 IMP4 GRIA4 DNAH10 MED13 DPYS IGFBP4 IGF2BP2 CRYBG3 REV1 TSKU MCF2L ADAMTS4 LRRC34 BFAR HES2 NUDT16L1 MAP4K5 NTNG2 PRDM4 CDK10 DNAJA4 TRPM5 BRD2 STRADA ZNF329 RASAL1 DACT2 PHF20 IKBIP RAB31 ST3GAL6 EPHX2 KLHL42 LYN GCK PRKAR2B MAP4K4 FBLN7 CHRD SLC1A6 SAXO6 AGO3 KCNAB2 KCNQ5 FGF11 SEC23A GRM8 IPO5 RNF214 PSRC1 RUNX2 SLC4A8 DLG4 LACTB2 FBXW7 SLC25A4 DEAF1 GINS4 CCDC136 CRYAA GTPBP4 TRIM9 CBFB NXPH3 NKX2-1 MPPED2 LARGE1 MITF ME2 EMC6 DRD2 PRKCG SH3GL2 DUT PRKG2 FGF14 WDHD1 PSKH2 PACSIN3 B4GALT4 PAK6 ZMIZ1 TMEM63C ANKRD52 RIOX2 RFX2 TYSND1 YTHDF2 C1QTNF5 HTRA2 LCLAT1 ZCCHC7 CRMP1 PDE1C DSN1 ATP4B TMEM44 DRD5 JPH1 ZNF415 CACNA2D4 SYBU GPD2 KIF21B CGRRF1 RAD9A ITPKB GRHL1 B3GNT4 SLC66A3 INVS CA2 DRC5 NFATC2IP WNK1 UBR5 SLC7A1 CNN3 FGF19 SIRT5 ANKRD13C LDB1 FUT4 JAG1 CERS3 CUX1 ITGA2 DZIP1L BHLHE40 UFSP2 TOP2A STK38 AOC2 CAV2 VPS11 CEP72 RGS9BP TNFRSF4 DLG1 SCARF2 CENPH FNBP1L GDF7 TAOK3 IRF5 IFT74 PHKG1 PIAS4 CLTA KIF17 SCIN ATE1 DLGAP4 FARSB MFAP2 GATA4 SOX9 GFI1 ADORA2A CPXM2 NPC1 KIF3B JAK2 USP10 PSMD5 MBTPS1 TP53I3 GIT2 TBC1D8 ZNF26 PAX3 PTPN18 DSE TBCEL AKT3 USP43 P4HA1 TRIM33 SMN1 NTRK1 SNTA1 GORASP1 PRR3 IFT81 REL CEP250 SRCIN1 SLC38A1 UBE2C ABCA2 DEPDC1 MRC2 TNRC18 MTMR3 FEZ1 DKK1 NT5DC2 LRRFIP2 ESR2 NABP1 ARHGEF18 ABHD5 SENP6 CARS1 CA4 ABCD3 DNAJC3 TBX3 MET OPTN SERTAD2 MFAP3L ARHGAP39 CDH11 SH3RF1 ABHD15 PHKB EDEM1 NUBP2 ACAP3 DRD4 HMOX2 PRR7 ATF3 EPB41L2 CYGB LGI2 UCP1 RAB3IL1 SAP30 ELMO2 ZNF7 RCBTB2 CKAP2L GPRC5C PI4KB DLL3 NFAT5 CPNE3 KCNH6 BAIAP3 SEPTIN5 FGFR3 BHMT2 ZFP69 FECH GSX1 RBM20 CTTNBP2 NAA30 ESPNL SLC35G1 CARHSP1 APAF1 PKN3 GNB4 LRP3 USP42 RAD23B CDC14B HMX1 CNKSR3 NF2 ZNF732 OSBPL1A BAMBI NELL2 NDUFV2 NFKB2 HYCC1 NETO2 HIRA SHC1 HES6 DDHD1 SIRT7 VWA2 SBF2 SAMHD1 WNT6 TM7SF2 EPB41L1 CDK9 CBLC EDIL3 GNPNAT1 SLC52A1 LAMC2 ACOX3 ARID1B CSGALNACT1 NPNT OXGR1 UNC119B HOXB13 TELO2 FBXO32 ARHGAP28 CHST11 ZNF780B SLC12A4 KPNA4 THRB TRAPPC10 GINS2 PPFIBP2 HIF3A ARHGAP23 DGKG LPCAT1 ZNF599 FOXJ1 HSPH1 NKX6-2 CHRNA7 ZDHHC3 GTF3C5 SNX22 POLD1 LPAR1 PSMA1 KBTBD11 RCAN2 LSM14B RIPK2 DLEU7 MAN2A1 EGFLAM SCAF4 ARID4A SFXN1 NEK4 WWC1 ALDH1B1 RNF126 TLX3 OLA1 SLC12A6 CREG1 XPO6 PALB2 TUT4 DPH6 FAM20A NEUROG3 DAG1 CDKN2AIP SERTAD3 CUL3 PUS7 APEH CLTC APBB1IP GLIPR2 ARHGAP26 CTDSP2 B4GALT2 PPFIA1 ECE2 PREB ZBTB17 B4GALT5 CAPG ST6GAL1 SSH3 GAB1 TSPAN9 PNKP GNAQ SOHLH2 GTPBP2 CCNT1 GEMIN5 THBS4 TDRD12 ELOVL4 NSFL1C RNASET2 CTSA PIAS1 THAP6 KCNK12 SLC25A46 TRIB3 HEG1 ANKS6 ZNF768 FOXN3 BAD CCDC154 ZNF492 INSR LARP1B RNF14 E2F6 MAP7D1 APLP1 TTPA PRKRA CPNE2 RND2 MEGF10 IQGAP1 KCNH3 DUSP16 RBM19 OSBPL10 EIF3B TOR2A SCN1B FOXB2 DMRT3 ACHE FRAS1 ZNF407 SLC26A4 MRPS5 LPAR2 OLFM2 AANAT WNT3 MMP25 HK2 GPC5 CUZD1 PAX2 CORIN FRS3 IL27RA FZR1 CLDN7 HMGA2 RGS10 BCAT1 ALDH3A1 PLCG2 BAZ1B HHEX PLCL2 HSPG2 STARD13 E2F7 SCD SCARB2 RIMKLA DHX32 PEDS1-UBE2V1 TADA3 ATP5MC2 LMAN1 ZBTB39 USP38 MED23 ARHGEF12 SPOPL ACTA1 ZNF398 COL21A1 ARL6IP1 SLC2A10 ZNF174 HNRNPH1 SLC1A1 PSPC1 SNTB2 TPM1 ANXA11 BEST2 CCNG1 ST3GAL5 ZBTB38 ZC3H13 GCH1 CDK1 CCDC107 RGS7 UBE2Z HIF1A GPAA1 NSD3 PMPCA SLC25A39 SOCS4 DUSP14 SSBP2 POGLUT3 NRP1 LLGL1 PRPF3 GLOD4 SLC35D3 MCAT PYGB SBNO2 AMIGO2 MESD TGFBR1 EGLN1 ADAMTS12 ISL1 DCLK2 MAGEF1 EXOSC1 NF1 BRAP FBXL7 MAG ZNF627 GLUL ERC2 CCP110 RNASE4 ACOT4 ABCC3 NFXL1 IL15RA MIF4GD NCAPH PM20D2 ZMYM4 CDK5R1 ZBTB18 EEF1A2 WDR18 HPCAL4 RAI1 ZNF469 MPZL1 GGH NOL9 SLC29A1 TFDP2 LIMK2 WWC2 LZTS2 PLA2G7 CMTR2 QPCT DNAJB11 AKR7A2 PFKM PFKFB3 KRT80 LYSMD4 EFNA5 KCNK10 ST6GALNAC6 TNPO1 PPP4R1 ANXA3 POLR3D CIAPIN1 CDS1 MRPL44 SLCO5A1 DSTN NUB1 LNPK MAP6D1 PSD2 SATB2 NIPAL2 NDRG1 DUS1L MICAL2 WDR77 PRPF6 RBM38 FNDC4 TTC12 ZNF257 FASN AP3M2 RORA SH2B3 CAPN2 NKX1-2 NAA16 SERPINI1 MGAT4B TNFAIP3 ABO MESP2 NID1 ZNF792 PACSIN1 CEP76 DDX52 EGR3 PHF12 PTGFRN TSHZ3 RPIA TRIM36 SALL3 PSMD6 STK24 GRK6 RSAD1 ERRFI1 TMEFF2 GTF3C4 MMRN2 ZNF774 FBLN1 SBNO1 MAP2K3 GATA3 GLT8D2 LEP TAS1R3 MBD2 DRAM1 SEMA7A PIEZO1 CXCL3 NAV2 IL12A BACE2 FREM3 CHPF THBD UBA2 IFT54 BIRC6 SPATA7 PPP3CC SEMA4C PSMD14 CNDP2 GNA11 APRT SPEG GPX1 UHRF1 SMO BFSP1 EVX1 CHMP1A ZNF699 SPOCK2 PHRF1 EMILIN2 GNPAT HAND1 PNPLA8 FLT3 HAPLN2 SESN2 LRRC8E PTGR2 FBXO22 STRADB P4HTM LNPEP TM9SF3 CRB3 PPP1R1B TOR3A SORT1 RC3H2 HAAO NCK1 SPNS1 DGKZ SNX31 C2CD2 AP1M2 LRRC55 KLHL17 NECTIN1 PELP1 PITX1 GALNT6 GPR12 ETV7 AXIN2 HBQ1 PATJ TYMS SLC22A23 TRPM2 MAP2K1 MDK PRCP FAR1 DSCAML1 SPOCK1 SYK RFX6 ENTPD3 ZNF318 ZNF391 SELENOO BTG4 MAEA RHOBTB1 TBX21 FOXN2 PPM1K CTBP1 TMEM11 TOP3B LRRN4 RGS6 IDE KDR TANC1 TEX264 SLC39A10 PTH2R PNPLA3 STK33 REXO4 KLC2 LRP11 ZNF382 GATA6 CNTFR RRAD UNC50 MATN3 JPT1 MAD1L1 ZNFX1 PIK3R1 PTPN21 DARS1 CST6 MSL1 PHLDA2 SALL1 GUCY1A1 PDIA5 COX5A NGB ZNF23 RBM45 ADAMTS16 ITGB1 HNRNPLL TUBB2B B3GNT8 PPIF KSR1 ADAM32 DIDO1 MYO3A MORN1 PRDX3 RHOF PTPRZ1 EPO LHFPL3 DTX3L RBPMS ST3GAL1 GSE1 GUF1 PDSS2 ZNF326 HES4 TMEM87B KCNK13 SAMD8 MFF KISS1R ZNF652 TPCN2 TRAM1 HCFC2 VAMP2 KPNA2 ZFHX3 MTNR1A GRSF1 TNK2 AGRN CARD10 MFHAS1 POU4F3 TOP1MT ADCY5 ANXA4 ACTL6B NEMP2 B4GALNT3 HAGH IFNL3 ZNF286A ANKRD13B CHRNA5 SGPP2 CDK5RAP1 LHX6 SPINT1 CMTM8 ST6GALNAC4 NOG BIN2 ENOX1 PPP1R9A SPG7 ARHGAP1 DGKI CCNO DIO3 BMP4 TPP2 PLSCR3 PDXDC1 PARP3 GFOD1 ATP11A TUBA4A TP53BP2 WNT1 STRN4 S100PBP SLC38A2 ZNF862 KLHL7 DOK4 SF3B2 NMI PCSK7 TARBP2 EXT2 FGFR1 PSD3 PSEN2 RBM17 NARS1 SIDT1 EPHA5 ST6GALNAC5 PHTF1 C1GALT1 GUCY2D MOCOS TXNDC5 POFUT4 NR4A1 PGBD1 ANKRD6 MYCN CFAP263 ASL TCF19 URGCP PRKAB2 ZNF32 PAWR TAPT1 FCGRT PCNX1 FZD4 MAST2 YOD1 RNASEH1 ZDHHC16 RNF182 ALCAM THAP12 MIA3 CLDN11 IRAK3 CACHD1 TENT4B ACSS1 TNFRSF1B POLR1G SLC25A1 SALL4 CACNA2D3 ASTE1 BACE1 SCUBE2 MAP1S MAN1C1 TPPP USP2 KCNA3 NFE2L3 SNX17 SLC10A4 NFATC2 SH3GLB2 SLC5A7 ZNF420 NAGPA CEP164 NUP50 CREB1 LIN54 WEE1 SLC12A5 CTSK LPCAT4 CA12 SPTBN2 DUSP3 OLFML2A AP2A1 HMG20A GEM GALR1 DMRTA1 MLLT6 MAPK11 SH3GL3 SLC25A10 SNX2 ZER1 ZNF385A DENND5A GPR135 CDCA7 IQSEC1 PDLIM4 PLXNB2 SYDE2 GTF2E2 PSMD4 NECTIN3 PABPC1 KCNH8 DOC2A RTN1 CACNG6 ADAM12 PDCD2 ACADS SYT3 TAOK2 TOP2B ADAT2 LRIG1 POR PEX3 GUCY1A2 DLX1 B3GALT4 HECTD1 BPGM PKD2L2 LTBP1 CSGALNACT2 PDIA4 SOX11 RPP25 ZC3H4 ELN ZNF641 KCNK4 IRF1 FRMD3 ZBTB34 SERINC4 UNC80 RBBP9 SLC2A4 WDR89 PIK3CA GRB10 CIB1 ZSCAN9 USP24 STK11 SLC24A4 BCKDK MPDU1 DDX17 SYT17 EPHA1 SYPL1 MN1 SLC23A2 RCC1L SMCHD1 MRAS SEC14L1 UBXN10 CDR2L COPZ2 TJP1 PFN1 ZNF639 SLC5A6 ENTR1 GGA2 DTX2 TGM1 TBC1D10A MAPK12 P2RX2 MACO1 CAPRIN2 FYCO1 GMPPB ATG16L2 DAAM1 SLC66A2 VWC2 ANAPC1 CDK11B ATP5PF FBXL14 EMC8 TCERG1 NCOA4 CDK13 GMFB AASS PDCD5 PXMP2 ZNF354B AP4M1 RBFOX2 TH HTR1B ARL10 ZNF829 NETO1 PGM3 NRP2 PLD5 NPC2 WDR59 EPHX4 KCNA2 ZNF667 MOV10 RNF39 ALKBH1 RHOV GALNT14 ZNF322 CST5 TRIM26 SEMA3F SIRT1 GPRIN2 MDGA1 MGMT IL17RD CLTCL1 ZNF304 TMEM132A TOMM40 CDK2 PARD6B TTC13 PGAP6 POLR2C GEMIN4 SLC8A3 MAPKAPK3 INPP5J UBE2W PLEKHA7 ALX3 PUS7L LASP1 USP29 TPX2 ASPH E2F2 PCDH9 PRR15 CCNA1 BCL3 DNAI1 GMCL2 ZCCHC8 SLC25A3 TRAF2 TTC3 MORC3 PADI2 LVRN PTGES2 ARHGAP27 EPHB4 GUK1 NR3C2 CHD8 EIF2B4 DBNDD1 ADAM9 PKD1 ZNF622 SPAG4 ODF2 ATXN7L1 IRX1 SFXN4 TSEN54 INTS8 RNF186 SOX7 NT5C EFHD2 CPEB1 PRKCA CTF1 CTSV RNF141 HAPLN3 SNX13 GNL1 SLC52A2 KHK EXOC6 RNF144B GPR75 LHX3 STAMBPL1 PRKCH ALDH5A1 HAS3 UROS EMP2 USP30 HIPK1 PDLIM5 ACVR1C CAGE1 KLHL22 SPON1 MYO10 KCNE2 ERBB3 ZBTB21 FAT1 HEXB BMAL1 ADAMTSL5 EZR SH3BP2 USP28 PHF20L1 IMPACT ADAMTS17 HASPIN WDR90 TARDBP RIPK4 DCAF10 ZNF48 FKBP14 SMYD2 COL4A4 ECE1 TBKBP1 KCTD8 ACAA2 FRMD5 CCT6A SAMD4A ITSN1 ACTR3B NMD3 ARHGEF2 STXBP5 VAX2 ICAM1 WNT11 DBX2 TFEB SPATA2L GALNT17 CCDC50 CHAF1B ADCY2 YWHAE TRAM1L1 TUBGCP2 CPEB2 SNX33 MAP3K3 CAPZA2 CRPPA MPP7 PDCD6 TRPC3 ATP6V1C2 GSN BMP6 SGK1 GDI2 PTPRG KCNK5 SDC1 AGO4 RSPO2 PARP4 STRN DXO ZNF764 GRID1 B4GALT7 HS3ST4 PCNX2 ITPR2 RAB24 AKAP1 SFXN2 SESN3 ARHGEF17 FFAR1 DUSP22 GCOM1 IFT38 RAMP2 CUTC DTX4 GAS6 PLOD1 MOXD1 TCEA3 MLX MSLN PRPF18 TGFB1I1 GABRA2 CCNY NEK5 ASIC1 CDON MUL1 FAM8A1 LAP3 UBE2J1 BAALC API5 MAN2C1 WIPF1 FLRT2 NPR2 YWHAB MAGEL2 HSD17B1 ARHGEF7 AFF1 DAZAP1 BICD2 UAP1 CACNA1A ADGRF3 PABPC4 CRELD1 FBXW4 GAD2 MAP3K6 EFNB3 PPIL4 LSM1 PLCB4 SEMA5B ZNF616 CNOT6L ARID2 AFF4 SLC25A13 CKB LTBR NEUROG1 MYO16 GIGYF1 SLC41A3 ATG4D FN1
Column: 41467_2017_607_MOESM3_ESM.xlsx-Supplementary_Data_2-Unnamed_1
Caption: 18 was also detected as undergoing age-related methylation as listed in Supplementary Data 1, **2**  Supplementary Data 2

Genes (461): EMP2 ACTA1 BCL2L10 ADCY8 JPH2 DPYS KISS1R ETNPPL ZIC1 TOX2 POU4F3 NPTX2 BAIAP3 EGR3 KCND3 SLC10A4 MAP3K6 NXPH3 KCNG3 SLC2A10 MECOM HES6 UPK3A PRR15 CDH6 ABCB4 FEZ1 HAND1 ZNF732 DGKG CYGB SPATA2L FZD10 ACOT12 FZD4 SLC5A7 PABPC1 INSR FOXJ1 PSD2 POU2F3 TLCD3A ITGB3 ATP2C2 POPDC3 CHST8 BCAT1 SGK1 PAWR PRCP MYO16 KCNIP3 GRM8 SATB2 NFATC1 PCNX2 C1QTNF5 FKBP10 LAD1 KCNH3 KCNK12 ARHGAP28 PRRX2 CUZD1 TSKU COL21A1 SHC3 SALL3 SIM2 CPLX2 PDLIM4 WNT2B SEH1L RTN1 PSD3 DTX4 EPHB4 FBLN1 PADI2 LPAR1 RAPGEF4 RAB31 SYT17 ARHGAP22 ACVRL1 DLGAP3 BMPER ZNF20 SEMA6D IHO1 TPPP RAMP2 CLTCL1 PGM3 MOCOS ZNF492 CHGA EGFLAM DPYSL3 FOXI2 TCEA2 GDA BMP7 CST6 PDE1C PTHLH MMRN2 MSC HTRA1 HSPG2 NAGS ALOX12 CAMK1 PRKG1 VAV2 NKX2-1 ABHD12B SLC35F3 BOK CADPS2 GUCY1A1 VWCE AGAP1 POMC ESR2 CNKSR3 SCARF2 IQGAP3 GAD2 NKX6-2 GUCY1A2 NAV2 PITX1 GSX1 SIM1 PLBD1 GATA6 FGF11 GALNT9 PGBD1 ATP6V1C2 PDGFA PTPRM PLOD1 GNB4 GALNTL6 POPDC1 PLCB4 CUX1 F3 NDST3 FBLN7 ZMIZ1 LMX1A FOXA2 GRIA4 ECHDC3 LHFPL3 RHOBTB1 THBD KIF21A DBX2 MRC2 CORIN MN1 COPZ2 SLC35C1 DMGDH DOK4 PAX2 GCOM1 E2F8 GUCY2D THBS4 EMILIN2 MTNR1A CKB UNC80 COL4A4 ADAM32 FGF14 KCNK9 ABCC3 PLXNB2 PLAC9 DRD5 SCD SOX11 KCNH8 ATXN7L1 FRMD3 MBOAT2 L3MBTL4 SYNC MOXD1 NKX1-2 FAM20A PLA2G7 GAB1 COL6A6 EPB41L4A MATN3 BAALC KLHL29 RALGDS GRAMD2B ABCB6 EDIL3 AK5 SLC16A9 KCTD14 ENPP1 GPR12 GMCL2 NRP1 LEP XYLT2 RGS11 OGFRL1 GDF7 MAST2 TRAM1L1 OLFM2 SPOCK2 ATP5MC2 FIGN LARGE2 NR3C2 PTPRG CACNB2 PLEK2 CDK5R1 LRRC8E NEUROG3 NPHS2 TSHZ3 RAB3IL1 COL9A1 LIMS2 SLC37A2 ARHGAP29 SALL4 DNAJA4 GATA4 GGT7 PTPN5 OLFML2A PTPRU BMP6 THRB MCC SLC22A23 OXGR1 SLC38A3 TANC1 MITF LY6H LRFN2 TMEM63C LRP3 SLC1A6 GPR26 MAGEL2 NEURL1B TCEA3 CACNA1G INSRR ERBB3 ZNF286A SH3GL2 UCN SLC35F1 BTBD3 TP53I3 BEND4 NECTIN3 DRC5 ADAMTSL5 CHRNA7 COCH TMEFF2 BTG4 DGKI LRRN4 MESP2 DNER LAMC2 LVRN ATP8A2 TBX15 NRXN2 C2CD2 KCNS2 CERS3 DYDC1 DMRT3 UBXN10 KCNH6 GALNT17 MEGF10 VWA5B2 CTSA SOX13 CTF1 LTBR PAX1 CPXM2 SNX31 CMYA5 PTPRZ1 ST8SIA6 RNF39 IRAK3 CACNA2D4 SLC26A5 SLC5A6 SLC12A5 MCOLN3 PDLIM3 IQSEC1 KCNK13 CLDN7 UAP1L1 UCP1 EPHX2 FNDC1 NRIP3 ECE2 PTGER1 ADAMTS12 MRPS22 GJD2 KCNA2 KCNB2 RIPK4 VAX1 TBCEL PLD5 DBNDD1 SOX9 RFX6 VSX2 LARGE1 ZNF662 ZNF774 PIEZO1 PKD2L2 DRD2 CRMP1 GLDC CLGN NCAN KLF16 ACTL6B PTGIS NTN3 GPRC5C VWA2 ZNF354B DIO3 TBX3 KCNN2 DRD4 MTARC1 CACNA1A DMRTA1 SLC6A20 VWC2 CA12 ASCL4 FBXL7 SOX7 NPNT ACOT4 NETO2 KLC2 B4GALNT3 LHX3 SNCB SGPP2 LAMA1 POLR1G NLRP5 IGFBP3 CAV2 STAM2 GPR75 PCGF2 GRID1 NSUN7 DSE KRTCAP3 INHBB PTPRN ZNF768 EVX1 SLC18A3 BHMT2 GPX1 ISL1 DKK1 UTRN TEKT1 C2CD4A FCGRT FGF4 HES2 CPEB1 NIPAL2 P2RX2 GLUL TLX2 HS3ST4 UPP1 SCRT2 MDFI CRB3 SALL1 GALR1 CNTFR ADAMTS17 SRMS GREB1L OGDHL FGFR3 STK33 HTR1B PACSIN1 LRRFIP1 PRDM14 AMIGO1 DNAH11 NGB SLC18A2 NACC2 ALDH3A1 MIXL1 KCNF1 VAX2 SLC15A1 TBX6 B4GALNT2 EPB41L1 ALX3 PNPLA3 MAP6D1 ST6GALNAC5 HMX1 NPR2 SNX7 RNF182 EFNB3 PRSS41 SPOCK1 SYK ERC2 CHRD GBX2 CSF3R SPRY4 NELL2
Column: 41467_2017_607_MOESM3_ESM.xlsx-Supplementary_Data_2-Unnamed_2
Caption: 18 was also detected as undergoing age-related methylation as listed in Supplementary Data 1, **2**  Supplementary Data 2

Genes (396): PAX3 SFRP2 PLCE1 TF AGTR1 NSUN7 FRRS1L SLC12A5 RRAD EFS SOX14 TNNI2 RHOD LARGE2 VAX2 NDST3 KCNG1 SCGB3A1 HOXC12 SLC18A2 DLEU7 TJP1 SBSPON RFX6 PAX6 LHX2 GIPC2 RANBP17 TNFAIP8 ADRA2B SRRM4 RIPK4 PLBD1 SOX21 SLC22A3 GRIK1 PAK6 PLEKHD1 GSC2 NES POPDC1 CMTM5 WNT6 SCNN1D TRPC6 PODXL2 ADCY1 LHX3 UNC80 SDCBP2 PIEZO2 SOX1 ACSS3 ACVR1C TSHR GBGT1 SORCS2 LHFPL2 SCTR DPM2 PTGIS GRIN2B CCAR2 LAMA1 CXXC5 GCOM1 CA4 ENOSF1 GALR2 NPNT CDX1 ADGRD2 NR2F2 CST6 PDGFC SACK1B ID4 NPTX2 PTF1A IRX2 KCNG3 TMC4 ZNF790 PRKAR1B XKR4 GDA CPXM2 SSTR4 MTMR7 C2CD2 ITGA8 KCNIP2 FOXC2 RARA SHISA6 PENK SULT4A1 FOXA2 COL4A2 SLC9A3 BTG3 HPCAL4 PPP3R2 KCNS2 CACNA2D3 PRR35 DLX4 ZAR1 RNF175 FOXE1 TSPAN11 PLOD2 ICAM4 CNN3 RBM38 TUSC3 SALL3 SPAG6 SORCS1 PTGR1 KDR TMEM132D SNAP91 ALOX12 SOX11 NUB1 SHANK1 SLC52A1 PITX1 SMOC1 GFRA1 COL9A3 PDLIM4 ASTN1 SAMD5 ST8SIA3 SLCO6A1 SCGB2B2 PPP1R14A TMEM200B PTPRZ1 KLF14 YJEFN3 KLHDC7B ACTL6B DAAM2 QRFPR DMRT3 SALL4 LYPD1 GABBR2 FOXI2 GAL BMP1 CHST3 P2RX2 THRB INHBB PSKH2 L1TD1 C3orf70 NTSR1 IMPACT SAP25 EML1 GATA4 MAL2 BNC1 ERC2 NR2E3 TRIOBP FANK1 SLC15A3 TLX3 MPDU1 CASKIN1 CACNA1B PRKD1 IRX6 PTPRN SGPP2 KCNF1 PRR18 DPYSL4 SLC6A2 MAFA TOX3 CITED4 ZNF667 MYH14 SLC6A3 PTH2R NRIP3 ZIC1 TBX5 ZYG11A SYT12 CDH7 SMTNL2 KCNA3 NTRK1 ACY3 TMEM179 GSX1 ART5 HR CDH23 KDF1 NPY5R SACK1F ALPK2 UBXN10 FGF4 RIN1 SYT7 SLC35F3 SCARF2 FZD10 MGAT3 ALDH1A3 ZNF415 COL4A1 PDE4B ASIC2 ENTPD3 ADCY5 FOXF2 PRKCZ ME1 KRT72 BCAR1 MSX1 TMEM88 GLP1R LCN10 MEDAG ACAN PDLIM3 PNPLA3 FAM110C PLAC9 TBX4 GAD2 FGF14 MKX SACK1H TFAP2E CYYR1 CCDC149 SNTG2 FBLIM1 MEOX2 KCNH8 KIF17 KCNQ1 CMYA5 AJAP1 CERS3 TMPRSS2 PLEK2 GABRD HBQ1 BMP8A CACNA1A RGS20 CA10 PSD2 GALNT9 SLC19A3 PTPRT PDE1C GRK1 NPY2R CIMIP5 CYP7B1 SHISA2 FAM184B PLD5 PRPH ALPI NETO1 ZNF518B ATP5MC2 MYT1L ECE1 GNA14 ZNF695 C1orf115 NOX4 CFAP221 ZNF214 FIGN PLPPR5 HES6 RSPO3 KAZN DDIT4 TMEM215 NUAK1 SERP2 CTTNBP2 ISL1 C9orf50 ZNF709 GRIK3 BARX2 SLC13A3 DUSP8 MARCHF11 SFMBT2 CCDC8 RAB34 COL18A1 MYOD1 GLS2 FBXO39 KCNK12 NINL COLEC12 MCHR2 WT1 MTARC1 VWC2 WNT7B KCNA5 NRG1 IRX1 HMX1 SGK1 LRRC3B FBXL7 SOX9 PAX2 RBM24 GALNT17 EFNA2 GABRG3 DPP10 EMILIN3 DKK1 HOXD4 GLDC GABRA5 GFAP GBX2 CPLX3 SLC7A2 RBFOX1 MSX2 EDNRA TRIM58 SALL1 RIPPLY3 LIMCH1 ZNF433 PDE4D ADAM12 IGFBP3 KRTCAP3 GPR26 GNAS PLK5 ZMAT4 KLRG2 PARVA PER3 SLC18A3 ADGRA2 HAND1 CIB2 PKHD1L1 QPCT CD248 GREB1L CWH43 SMOC2 APCDD1 ADCYAP1 KIAA1217 ZIK1 ROBO2 CDC50B WTIP KCNC1 DMRT1 DSCAM BTBD3 SNX9 SOX7 DPYS SHC3 GDF10 FBLN7 CHST8 ZSCAN1 RAX
Column: 41467_2017_607_MOESM4_ESM.xlsx-Supplementary_Data_3-Unnamed_2
Caption: compare methylation drift across the three species, we focused on promoter regions (Supplementary Data 1–**3**)  Supplementary Data 3

Genes (207): LTB4R SPTBN5 CCER1 PHYKPL FBLIM1 VWCE ACVR2B FMN1 SLC13A5 METTL22 STKLD1 SLC41A3 BCAR1 CST7 RAET1L SSH3 EPPK1 UCK1 VPS54 OSGIN1 EMID1 HELZ2 C17orf107 KRABD3 ZNF853 KCTD11 WDSUB1 PARVB RGS11 OSCP1 TYMP PTGDS TMEM229B TBC1D9B NEK11 MYO1C PTPN6 GNG13 ZG16B PHLDA2 HSPG2 ALDH3B1 PAPLN WDTC1 RSAD1 TUBG2 BTBD2 GAB4 COL9A1 EFEMP2 PLEKHA6 CYB561 CHST13 IL1RN RPS6KA4 SLC25A34 AMH ARHGAP22 SLC7A10 SLC25A25 MUC2 CILP2 CACNG1 TNFAIP8 MRPL23 ALS2CL SRC ESPNL ELN SPTB GATA2 SLC17A7 CSNK1D CDH23 MKNK2 MOB2 BRICD5 CIBAR2 FDX2 ASB6 NTN3 POTEC DNASE1L2 NSMF TUBA4B CATSPERQ CEBPB GRIN2C NOC2L CNN1 SORBS3 ADAMTSL5 PIN1 FBN3 CDK10 NXPH3 NET1 TEX101 PGAP2 MEAK7 NPR2 PGLYRP1 GGA2 ASCC2 AK1 ARHGEF18 CATSPERZ FAM174C EPHX2 DNAH10 PRSS22 ELOVL3 H1-0 PACSIN1 UBE2J2 RBM38 PHKG1 MAPK12 MXRA7 METTL24 CSF3R C3orf18 NUMBL SCNN1D SLC49A3 LYL1 SLC2A4RG CRAMP1 MADCAM1 MDFIC MROH6 MSLN ADAMTS14 BCL7A PPAN LRRC8E ALDH18A1 DDOST CYBA ADGRG3 TTC22 PRKCH GRK7 PSCA ZMYND10 PLAUR VEGFB QTGAL QRFP RABL6 SH3PXD2B TMEM120A LTBR INPP5J TMEM121 RBBP8NL MAD1L1 TMEM25 CEBPE PIDD1 ACVR1C SLC19A1 ABO ARC CASKIN2 TNFRSF10C TPM4 CDCP2 HPN AIRE COL18A1 PLIN4 CIMIP5 ZBP1 IFT22 TRAF4 PRR35 WRAP73 SMTNL1 CLN6 PRAM1 MYT1L NEU4 RIPOR2 CCDC159 MAG KRT8 RAB34 C1R HPDL GPR153 FASTK CYP2W1 CLK4 ACY3 FOXS1 PTGIR CARMIL3 WDR38 CHST8 OLFM1 BAIAP3 TMEM240 STAB1 MICAL1 CTXN1 LRRC15
Column: 41467_2017_607_MOESM4_ESM.xlsx-Supplementary_Data_3-Unnamed_3
Caption: compare methylation drift across the three species, we focused on promoter regions (Supplementary Data 1–**3**)  Supplementary Data 3

Paper: PMC5599616
